Gene lists read by software from the paper's tables and supplementary files (Rummagene). Names were converted to human gene symbols, whatever the organism studied; row order is not kept.

Genes (13): MT-ND2, MT-CO3, MT-ND3, MT-CYB, MT-ND4, MT-ND6, MT-ND4L, MT-CO1, MT-CO2, MT-ND1, MT-ND5, MT-ATP6, MT-ATP8
Column: ECE3-14-e11687.nxml-TABLE_3-Unnamed_0

Paper: PMC11237341
